Gene lists read by software from the paper's tables and supplementary files (Rummagene). Names were converted to human gene symbols, whatever the organism studied; row order is not kept.

Genes (32): ABCC3, ADGRE1, CCL2, CCL8, CCR2, CD163, COL1A1, COL3A1, COL6A3, F13A1, FCGR2B, FCGR2C, FPR2, GALNT5, GBP5, IBSP, IDO1, IL21R, IL2RA, ITK, LTF, LYZ, MARCO, MMP7, MYO1G, PLA2G2A, PTPN22, RNASE2, SAA2, THBS1, TREM1, UBD
Column: biology-14-00572.nxml-Table_1-Unnamed_0

Paper: PMC12109283
